Paper: PMC5749767
Source: Rummagene, which extracts columns of genes from supplementary tables. Genes are given as human symbols even where the study used another organism, and not in the table's order.

Column: pone.0190197.s004.docx-0-Gene
Caption: (PPARG, ESRRG, PROP1) [10]. The complete list of the candidate genes is shown in “**S1 Table**  List of candidate genes, description, chromosome and number of SNPs found in each gene.(DOCX)  Click here for additional data file
Genes (87): AREG BMP15 BMP2 BMP4 BMP6 BMP7 BTC CNOT2 CRH DRD3 EGF EGFR EPHA4 EREG ESRRG EYA1 FGF1 FGF2 FGF7 FGF8 FGFR3 FLT1 FSHR FST GABARAP GHR GHRH HIVEP3 IGFBP1 IGFBP3 IGFBP4 IGFBP5 IGFBP6 IHH IL10 IL1A IL6 INHA KISS1R KL LIF MC2R MOS MTNR1A NCOA2 NELL2 NGF NGFR NR5A1 NR6A1 NRG1 NTF4 OOSP1 OXT PAPPA PAPPA2 PENK PGR PLAG1 PLAGL1 POMC POU3F4 PPARG PPIG PRL PRLR PROP1 PTX3 RFX4 RPS20 SCMH1 SLBP SLC6A2 SNAI2 STAR STAT2 STAT6 STK36 TAF9B TOX VEGFA VIP WNT6 XKR4 ZFHX4 ZMAT3 ZNF462
